Paper: PMC3437803
Source: Rummagene, which extracts columns of genes from supplementary tables. Genes are given as human symbols even where the study used another organism, and not in the table's order.

Column: mtna201220x9.xls-Sheet1-Supplemental_Table_3_-_List_of_genes_used_to_generate_Figures_3D_E_and_F
Caption: List of genes with cell cycle-related gene ontology, used to generate Figure 3d–f  Click here for additional data file
Genes (888): TSC2, CDKN1B, RFWD3, PYHIN1, APBB1, NOTCH2, PHGDH, UBE2S, CCND1, PAFAH1B1, PPP1R9B, VASH1, EML4, BTG4, GSPT2, PRMT5, MLF1, TGFB1, HAUS2, MECOM, HERC5, NPM1, ESCO1, E4F1, ASPM, EDN1, EP300, AFAP1L2, CDCA8, TSG101, NEK6, MACF1, PIN1, SMC1B, RPS15A, PRDM5, E2F7, SRSF5, VPS4A, MAPRE3, CDKN1A, INTS3, SPDYC, MRPL41, KIF18A, CDK2, NEK3, PSME2, CEP76, ID2, NASP, SKA2, LIG3, CDK5RAP3, PSRC1, BARD1, SMC3, TERF1, E2F6, DCTN1, CUL9, ATR, ZNRD2, DBF4, CSNK2A2, CCNY, CDC45, NGF, TNF, SPHK1, UIMC1, DCLRE1A, SEPTIN10, CDKN2A, HORMAD1, CD2AP, CKS1B, PPP1CB, TP73, ID3, RHOB, CHMP1B, CCNF, ARL8A, PSMD6, CDK14, INS, NUF2, CEP63, BABAM1, UBE2E1, INCENP, STEAP3, HCFC1, FOXO4, CEP72, URGCP, PROX1, RGS2, SEPTIN11, MDC1, GMNN, BCL2, SIRT7, CDC14A, CHAF1A, CDT1, HMGA2, SEPTIN8, CTNNB1, TTN, PINX1, TENT4B, PPP1R15A, CDK20, TFAP4, H2AX, SEPTIN14, PKD1, NEK4, FASTKD4, PSMD1, RINT1, HAUS1, AKT1, GAS1, SEPTIN6, CHFR, TACC2, PSMD5, LSM11, MKI67, MYC, BABAM2, CEP162, TAF1, CDCA5, DTYMK, RAN, DLGAP5, KIFC1, TICRR, CLASP1, KRT7, LIN54, HAUS4, TSPYL2, NOLC1, CCNK, CCNH, MIS12, PBK, BCAT1, PTPRC, ZWILCH, PTTG1, CCNE1, SMPD3, MCM8, CEP55, MAU2, IGF2, DUSP3, CUL1, CNTRL, CHTF8, ZWINT, CCNE2, BUB1B, TXNIP, MAPK13, JUNB, PARD6B, SPDL1, SEPTIN4, GAS2L1, XPC, ITGAE, SIRT2, MADD, BOD1, GAS2L3, DCTN3, SASS6, NDE1, FBXO31, KIF2A, HPGD, MAPK1, INHA, NSL1, CUL2, MCM7, RRS1, CETN2, SEPTIN1, SEPTIN7, MCTS1, FOXG1, CDKN2C, CDKN2B, LLGL2, MAPRE2, RALA, IL12B, E2F1, BOP1, MDM4, LRRCC1, MAP3K8, PSMB2, PKMYT1, SMC2, INTS13, CGRRF1, CDC20, PKD2, THAP1, KHDRBS1, BCCIP, USH1C, TPX2, KAT2B, LATS2, PSMC1, BRIP1, SOX2, AHCTF1, POC5, CHTF18, ANLN, GADD45A, CROCC, BCL6, TXNL4A, UHRF1, MAP3K11, CDK13, BORA, ESCO2, SESN2, STK11, PTGS2, PARD3B, MDM2, PSMB1, MAPK3, CDK5R1, PSMB5, ZMYND11, KATNA1, NPM2, BTRC, RGCC, RBBP8, STAG3, HAUS5, APBB2, PARD6G, CINP, TACC3, PMF1, LIG1, MAP3K20, NCOR1, SUV39H1, ALOX15B, ILF3, CPAP, MPHOSPH8, PELO, PSMD10, PSMC2, PLK2, BTC, CDC34, LMLN, KIF20B, PTPRK, TARDBP, EIF4G2, PSMD13, MYH10, REC8, IFNG, PRDM4, CDC6, WTAP, AIF1, DYNLT3, ADCYAP1, STAT5A, NEK2, PDS5A, PPP6C, IL1A, PCNP, KATNB1, CABLES2, CALM1, SPECC1L, TRRAP, TACC1, PHIP, BLCAP, PSMG2, SKP1, PPP1CC, MYLK2, ZNF830, TUSC2, DHCR24, CCNA2, MPHOSPH9, NCAPD2, HUS1, GAS2, MYCBP2, NIPBL, RPS27L, PTEN, SESN3, SMARCA4, USP9X, UBA3, HDAC3, VPS4B, SPDYA, TAF2, HDAC1, MCM2, PPM1G, PSMA5, GFI1, PSMA2, STAG1, CDC7, STRADA, CDK3, PSMD3, CENPV, KIF15, BMP2, ANXA11, ACVR1, ANAPC5, CDC26, CDK5, ANAPC13, AATF, PARD6A, FOXN3, BMP7, PTPN3, KRT18, NR2F2, AURKAIP1, SUGT1, SPAG5, POLA1, DRD3, G0S2, FBXW7, STAT5B, TPR, PLK1, GAK, TCF7L2, CXCL8, CHAF1B, RACGAP1, FNTA, ANAPC16, CHEK1, ID4, CKS2, RASSF1, LSM10, MLH1, CCNB3, RPL24, RAB11FIP3, RALB, SEPTIN9, PRC1, NEK1, GAS2L2, CEP250, CCNB2, PBRM1, USP16, RHOU, AJUBA, CDC23, AHR, KMT2E, KIF23, PSMC5, SART1, UBE2D1, JUN, CSNK1A1, CASP3, ZBTB17, SBDS, CDK5R2, TAF1L, DUSP1, IL1B, PPP1R13B, STAG2, UBE2I, STRADB, TNKS, PSMB8, CDCA3, CDKN3, ANAPC1, NEDD1, SKIL, PPP2R5C, NUMA1, SENP5, PKIA, OVOL2, SPIN1, SEH1L, ERCC2, ANAPC2, E2F8, NEDD9, HAUS3, ZNF655, RB1CC1, CDK6, CDC73, CUL3, CDK7, ABL1, ANXA1, DAXX, KNL1, ATM, CKAP5, HMG20B, CALR, GPR132, ASNS, DMC1, MAEA, PRKCQ, DYNLT1, SPC25, SPIN2B, PSMD11, RNF8, CGREF1, PEBP1, SYCE2, CIT, SEPTIN3, PRNP, ZW10, BBS4, MC1R, NABP1, WEE2, SPC24, ING1, RPS6, FBXO6, PML, JMY, RASSF2, BANP, NEK11, APC, RASSF4, TRNP1, E2F2, DHH, NABP2, RIF1, DST, CLIP1, DYNC1LI1, DSCC1, MNT, PSMD4, CDK4, MAD2L1, CCAR1, MYO16, DLG1, PSMD12, DDX11, PSMB6, NPAT, ERN2, LIG4, SPAST, CREB3, SMARCB1, GADD45B, RAD17, TIMELESS, COPS5, SIAH1, ARAP1, DDIT3, CDC16, SYCP1, CCND3, CDC25A, CCNT1, ETS1, SEPTIN12, GAS7, VCPIP1, ESX1, SGO1, MAD2L2, RGS14, RBM38, MAPK6, BRSK1, MAD1L1, ARL2, PSME1, PSMA1, RNF167, PSMD8, IRF6, CASP8AP2, MAPRE1, HECTD3, MIS18BP1, ZC3HC1, PSMC3, ERCC3, TGFA, CCNA1, NUDC, SFN, TFDP1, APPL1, CAV2, ARHGEF2, RAB11B, ROCK2, CDC123, TPD52L1, PRUNE2, SIAH2, UHMK1, GADD45GIP1, HJURP, SIK1, SERTAD1, PDPN, BMP4, SYCP2, HHEX, BLM, CLSPN, POLE, ERH, RCBTB1, RPS27A, HEPACAM, KIF25, MAPK4, NEK9, GTSE1, TMEM8B, CTCFL, EGFL6, TERF2, POLD1, CABLES1, ERCC6L, CEP192, PSMD2, SAC3D1, CNTROB, AKAP8, PSMB3, PPP5C, BTG3, FOXC1, XPO1, PES1, HDAC2, GTPBP4, OIP5, GPS1, TP53, HEXIM1, NAE1, BRCA1, FGF10, ANAPC7, TMEM67, CDC37, BUB1, SYCE1, SMC1A, AVPI1, ERN1, CUL4B, PSMB4, BRCA2, KCTD11, TFDP2, UPF1, PSMA4, CENPF, NME6, RAB11A, SESN1, CCNDBP1, CYP27B1, E2F3, TLK2, HASPIN, ARL8B, TCF3, ILK, TIPIN, PTP4A1, ARL3, LZTS2, BRINP2, BIN3, PSMD9, FYRD1, PRR5, INHBA, SKA1, SMAD3, TUBB1, KLK10, CUZD1, GML, ANAPC10, TMPRSS11A, KIZ, RBBP4, PFDN1, HOXA13, BIRC5, PDS5B, CENPA, DSN1, NCAPG, SEPTIN5, PLAAT3, DCTN2, CENPE, ANAPC11, BCR, HERC2, DYNC1H1, NEUROG1, MTBP, BRCC3, CDK11A, SMC4, CCNG1, PTPN11, USP22, SACK1D, PLK4, EGFR, CCNT2, UHRF2, STMN1, PA2G4, SMAD6, SKA3, KMT5A, ATRIP, RAD1, ESPL1, PDCD6IP, CDK10, JAG2, CUL4A, CETN3, SIPA1, BUB3, CDC25C, LZTS1, BEX2, DNM2, MAP9, MIF, PSMD14, IGF1, CCNB1, IFNW1, SYCP3, ACVR1B, APP, CYLD, DIRAS3, CHMP1A, PSMD7, SUV39H2, PGGT1B, PSMC6, WEE1, CCNG2, OFD1, FOSL1, RNF2, KIF22, ABRAXAS1, MNAT1, RCC2, MAP2K6, CEP135, TP53INP1, NUP43, PSMF1, APPL2, CDK5RAP1, HELLS, CITED2, RBL1, SCRIB, SGO2, CETN1, CCPG1, WDR6, CYP1A1, UBE2C, CHEK2, PDCD4, GSPT1, PPP3CA, RECQL4, TP53BP2, CDCA2, TENT4A, SUPT5H, CLASP2, ANKRD54, NUSAP1, RCC1, DBF4B, HORMAD2, PPP2R3B, AURKA, FANCD2, ING4, KIF2C, EREG, RAD21, THBS1, NUP37, GPS2, INSR, MPHOSPH6, EGF, PLAGL1, DDB1, CKAP2, RABGAP1, RUNX3, PSMB9, PSMC4, NDC80, CDK11B, PPP1CA, CDKN2D, CUL5, MIS18A, YEATS4, TAF6, FANCG, SPIN2A, TTK, MEN1, PPM1D, LATS1, NGFR, UBD, PSMB7, E2F4, IKZF1, DMTF1, EVI5, CUL7, MRE11, TRIM35, IL12A, LIN9, SKP2, ADAM17, GADD45G, MAD2L1BP, NCAPD3, PSMA7, CDC5L, EID1, PSMB10, CAMK2D, NCAPH, GFI1B, CCND2, NBN, KNTC1, FBXO5, TBX3, DGKZ, TUBE1, KIF2B, CD28, TXNL4B, FANCI, PIM1, HBP1, CEP120, PIM3, DCUN1D3, TRIAP1, GTF2H1, TUBB, SIN3A, FSD1, HEXIM2, MAP2K1, TGFB2, ZZEF1, PCNT, FZR1, SGSM3, MAPK7, MOV10L1, FOXM1, RPRM, MSH2, HRAS, HAUS8, MCM6, SUN2, KPNA2, KIF11, RUVBL1, CDC25B, MAPK12, AURKC, RBL2, ERBIN, DNAJC2, EDN3, MFN2, L3MBTL1, THAP5, SLBP, AURKB, RAD50, RAD9A, TLK1, MCM3, EPGN, PSMA3, NCAPG2, PARD3, CDC27, TET2, ILKAP, ANAPC4, BRINP3, CRYAA, HAUS7, HAUS6, RB1, CEP164, CDK2AP1, HINFP, PSMA6, PSME3, CREBL2, HGF, CDKN1C, CTCF

Column: mtna201220x8.xls-Sheet1-Supplemental_Table_2_-_List_of_genes_used_to_generate_Figure_3C
Caption: List of genes with stem cell-related gene ontology, used to generate Figure 3c  Click here for additional data file
Genes (179): TCF21, ACVR1B, NTF3, CHUK, PDPK1, GNG11, WNT5B, GSK3B, TGFBR1, AXIN1, GNAT2, DVL1, FZD5, BMP4, HNF1A, PIK3CB, S1PR3, GNB3, NTF4, GNAI2, BMP7, CEBPB, PIK3C2G, HOXB4, NOTCH1, CDX2, SMAD3, GNAZ, ZNF354A, TCF3, PIK3R3, ACVR2A, WNT2, GNG3, SOX2, FZD4, KIT, WNT2B, GNG7, TCF4, CFC1, FGF4, NTRK1, POU5F1, FZD6, LEFTY2, GNG10, TCF19, PIK3CA, WWTR1, PIK3CD, AKT3, GNB5, BMP3, WNT10B, FZD10, PDGFA, ZNF358, TFAM, WNT9A, DICER1, FGFR2, FZD9, PDGFRB, S1PR5, GNAQ, PLA2G2A, TCL1A, TGFB3, TUT4, PDGFD, NTRK3, TCF12, GNA12, WNT1, GNAO1, GNAI1, GNB2, BMPR1B, PIK3R4, PDGFC, PAFAH1B1, TCF7, GNB4, BMPR1A, PIK3R5, GNGT2, WNT3, FZD8, WNT6, WNT5A, TGFBR2, BMP2, KAT6A, TEAD1, GNA15, S1PR1, FZD2, NOTCH2, WNT3A, NANOG, GNAI3, GNAL, GNB1, PIK3R2, HNF4A, AKT2, SMAD4, GNA11, PDGFB, GNGT1, TGFB1, GNG13, UTF1, TEAD4, ACVR2B, GNG4, PIK3C2A, FZD3, GNAT1, NOG, SPHK1, TCF23, TCF7L1, NTRK2, FZD1, BMPR2, PIK3R1, MSI2, CRIPTO, GNA13, HNF1B, WNT11, S1PR2, ACVR1C, AKT1, SOX10, WNT8A, GNA14, TCF15, LIG4, FZD7, LEFTY1, SMAD6, WNT10A, KLF4, WNT4, LIN28A, FGF2, WNT7B, APC, WNT9B, CDKN2A, PIK3C2B, GNG8, WNT16, GNG5, GNG2, CTNNB1, PDGFRA, WNT8B, JARID2, NODAL, S1PR4, SMAD7, PIK3C3, TCF7L2, TGFB2, WNT7A, GCFC2, LIF, GNAS, GNG12, SMAD2, TCF20, ZEB1, NFE2L1, ACVR1, LEF1
